Source: Rummagene, which extracts columns of genes from supplementary tables. Genes are given as human symbols even where the study used another organism, and not in the table's order.

Genes (7): ATIC, HEXB, HDGF, HSPA4, NRAS, PPT1, EZH2
Column: WJCC-12-5568.nxml-Table_1-Characteristic

Paper: PMC11269978
